Paper: PMC6478765
Source: Rummagene, which extracts columns of genes from supplementary tables. Genes are given as human symbols even where the study used another organism, and not in the table's order.

Column: Data_Sheet_1.docx-0-Gene
Caption: An expanded Materials and Methods section is available in **Data S1**  Click here for additional data file
Genes (7): HK1, HK2, HK3, HKDC1, PPRC1, SREBF1, SREBF2
